Paper: PMC10720244 (part 1 of 2)
Gene lists read by software from the paper's tables and supplementary files (Rummagene). Names were converted to human gene symbols, whatever the organism studied; row order is not kept.

Column: 12935_2023_3149_MOESM1_ESM.xlsx-Table_S4-Table_S4_The_coefficients_of_the_eight_prognostic_genes_using_multivariate_Cox_gression; 12935_2023_3149_MOESM1_ESM.xlsx-Table_S11-Table_S11_Primer_sequences_used_in_this_study
Caption: 535 LUAD tumorous tissues. External validation datasets were obtained from GEO database (https://www.ncbi.nlm.nih.gov/geo/), including GSE5008**1**  Additional file 1: Supplemental tables
Genes (8): GRIA1, BTK, PLA2G3, ACAP3, ATP8B3, CDK5R1, PCSK9, CAV2

Column: 12935_2023_3149_MOESM1_ESM.xlsx-Table_S7-Table_S7_The_gene_list_of_lysosomes-related_genes_from_MSigDB_database
Caption: 535 LUAD tumorous tissues. External validation datasets were obtained from GEO database (https://www.ncbi.nlm.nih.gov/geo/), including GSE5008**1**  Additional file 1: Supplemental tables
Genes (396): ATP6V0A4, CRYAB, C6orf120, AP1S2, ANXA11, CLN5, CTSG, ACR, ADRB1, CTSW, CYBRD1, CD68, DRD2, ELAPOR2, EPDR1, ATP6V1D, CD1C, CD46, BBC3, AP3M1, AP3S2, AP5M1, AP3D1, CACNG7, CHMP4C, ATP6V0D1, ATP6V1C2, ATP10B, CCDC91, EHD1, DEFA3, VMA22, ANKRD13A, DTX3L, BSG, ABCD4, ATP6V1G2, C3AR1, CYLC1, CP, BPI, DCN, CHMP5, AP3M2, AGA, ABCA2, CLVS2, CLTB, ARRB2, AP4E1, CTSO, ASAP3, DRD3, DAGLB, BRI3, ACAP1, ADM, DAB2, ABCA5, ATP11A, C3, ANKRD13B, ARL8A, DNAJC13, CHMP4A, CYB561, BST2, CHMP3, CCT2, AGAP2, AP1G2, CSF3, ATG16L1, CSF1R, ANPEP, DNM1, ADAM8, ATP6V1B2, ATP6V0E2, ATG9B, ATP11B, EEA1, CD1E, BLOC1S5, ATP6V1E2, AMBRA1, ARFIP2, AP4B1, ACP5, ATP6V1B1, ABCA3, ACAP3, AP5S1, AKTIP, ACAP2, ARHGAP45, APLN, AHNAK, ACHE, CLN3, CEACAM8, CAV1, ARSA, ATP6V0B, CTNS, CFAP65, ATP6V1F, CCR5, ADRB2, CAP1, BORCS6, CYB5R3, DDRGK1, AP1G1, CREG1, AP1S3, AP2B1, DRAM2, AP2A2, ARSD, ADORA2B, EGF, BTK, CALCOCO2, DDOST, CALCRL, ELAPOR1, CD63, ATP6V1C1, ATG101, CLVS1, DSN1, ATP6AP1, DTNBP1, CLCN3, DEFA4, CXCR1, AP2A1, ELANE, CD74, ATP11C, CHMP1B, CD34, ASAH1, ABCB6, CLTCL1, ARSB, CEACAM1, DENND3, DNM2, AUP1, CXCR4, ASAP1, CEACAM6, ATP13A2, CD1B, CAV3, CBLB, CACNG8, B4GALT1, AGAP1, ATP6V1E1, EHD2, CBLIF, BACE1, AP3S1, COL6A1, ARF1, DNAJC6, DYNC1LI2, ATP6V0C, AZU1, CALM1, BLOC1S4, ABCB9, CPLX2, CLCN5, CD36, ABHD6, ANKRD13D, EHD3, APP, ATP6V1H, CSPG5, AKR1B10, ARG1, CAV2, ATP6AP2, ACRBP, CORO1A, DRD4, ARSK, CHMP2B, DNASE2, CDIP1, CPPED1, ATP8A1, ATP6V0D2, ACP4, CSF3R, CXCL8, BLOC1S3, ARRDC3, ADPRH, ARAP1, CERS1, BNIP3, ATG4D, ATG7, CALY, CHMP1A, BCL10, ATG2A, EMC6, CACNG3, ATG13, DEF8, CHMP2A, ABCA1, ATP2A2, ANGPT1, ARFGAP3, AP1M1, BLOC1S2, DEFA1, CLCN4, CAT, ACBD5, EEF1A2, DNAJC3, ADA2, CTSC, ATG4B, AP1M2, CD164, CHIT1, CD9, CACNG2, AP2S1, CASP3, AP4S1, DOC2A, CAPNS1, DPP7, CAPN1, CTSD, ATP6V1G1, CTSL, CD81, CNTN2, ARFGAP1, ARC, AP1B1, CDC37, ENPP1, DNM1L, CKAP4, DNAJC5, APELA, ATP6V1A, APOB, AP3B1, BORCS7, ATXN2, ANKRD27, CRYBA1, ADA, AP4M1, CTSH, CTSA, CLCN6, CLNK, ABCD1, CHGA, CAPN2, CPNE3, CTSS, BECN2, CPQ, BCAN, DYNC1H1, ACP2, CTSV, DLG4, ABCC10, ANKFY1, ARRB1, CTSB, CYB561A3, ARAP2, ARSG, ACAN, DPP4, AP1S1, CBLC, DNM3, ACLY, ARF6, AP3B2, CDX2, ENPEP, ATP8B3, ECE1, CPNE1, CRHBP, EHMT2, BNIP3L, AGRN, ATG16L2, ARFGAP2, BGN, BLOC1S1, BORCS8, CFTR, CTSK, ATAD1, CLTC, CST7, ATRAID, ACTR2, ATG2B, ANK2, ASAP2, CUBN, EFNB2, ATG10, BORCS5, BECN1, CLU, DKKL1, CALR, ATG9A, C9orf72, ACP3, ADRB3, EI24, ANXA2, CLN6, BAG3, ATP6V0A1, CXCR2, CDC42, AP2M1, CHID1, CSPG4, ATP6V0E1, ATG3, CTSE, CHMP7, ANK3, CHMP4B, DKK1, BLOC1S6, AKT1, CDK5, ATG5, CTSF, CDK5R1, ATG14, CCDC136, AHI1, EEF1A1, ACE, ENTPD4, CLEC16A, CCT8, ASS1, CLCN7, CBL, ATP6V0A2, AP5B1, CCZ1B, ABCA13, ARAP3, CTSZ, BIN1, CCZ1, CD1D, ATG12, ARR3, CHMP6, ANXA6, EGFR, EHD4, ARL8B, DNASE2B, CACNG4, ACTR10, ACKR3, CTBS, DEPDC5, CLTA, DRAM1, CLN8, CACNG5, CMTM6

Column: 12935_2023_3149_MOESM1_ESM.xlsx-Table_S7-Unnamed_1
Caption: 535 LUAD tumorous tissues. External validation datasets were obtained from GEO database (https://www.ncbi.nlm.nih.gov/geo/), including GSE5008**1**  Additional file 1: Supplemental tables
Genes (393): LAMP3, MCOLN1, IST1, GRN, IDUA, GPLD1, HSPB8, HEXA, MAPK1, HPS4, LYN, HLA-DRA, ITCH, HLA-DQB2, POFUT3, MPZ, OCIAD1, FYCO1, NEU3, KIF5B, MAN2B2, GPSM1, LGALS8, FLT1, GNAI1, NFAM1, GRB2, GGA1, GCA, IFI30, LGMN, GNLY, NCF1, MTMR2, IFT20, OCRL, NAGA, MKLN1, LHCGR, GRP, HSPG2, LILRB1, MAP1LC3A, MARCHF3, GAPDH, IL4I1, GPR143, GABARAP, HAP1, IFITM2, GNB1, LRP1, LAMP1, LITAF, GPC6, LRSAM1, NUPR1, MAN2B1, IQSEC1, HLA-DRB5, NHLRC3, IFITM3, LAPTM4B, HDAC10, NEU4, LEPROTL1, KLHL22, MOAP1, IQSEC2, NCOA4, KNL1, FAF2, MYO6, HPS1, GABARAPL2, HSPA1A, EVA1A, IGF1R, GLA, GPR137B, GNB4, FGFR2, EPS15, MTMR14, NAGLU, FNIP2, INSR, GALNS, GPR15LG, LRPAP1, GOPC, IZUMO1, GRK1, HCK, MLC1, GLB1L, FCER1G, MARCHF1, LARP1, GCC2, LITAFD, IL2RB, IDS, EXOC8, MFSD8, HYAL3, LRRTM1, LAMTOR3, KIT, LIX1L, MREG, EXOC1, EXOC4, GRIN2B, GPRASP1, OCLN, GNA11, GABARAPL1, MMD, MCOLN3, FEZ2, KIF13A, KDR, LDLR, HEXB, HLA-DQB1, MPO, MT3, IRGM, HLA-E, FRK, GRIA1, M6PR, LARS1, EPM2A, FMOD, HSP90AB1, FLCN, KICS2, NBR1, FLOT2, HLA-DMB, GTF2H2, MEAK7, OGN, MARCHF9, IGF2R, ITFG2, LRRTM2, NDUFC2, GNAI3, HTRA2, GM2A, GREM1, MFSD1, GIT1, HTT, KCNE2, FMR1, GRK2, MNDA, FASLG, GNAQ, IFITM1, F2R, MAP1LC3B2, MILR1, LAMTOR1, GC, FUCA2, HLA-G, NR4A3, NEDD4, KXD1, KLHL3, MAPK3, FNBP1, MAPK8, GAK, MET, NDEL1, GGH, FAM170B, GRK5, HLA-DQA1, FLOT1, LILRB4, GGA2, IFNAR1, MYH9, GNPTG, MYO7A, HSPA6, GPC5, GPR137, LACRT, MFGE8, NPRL3, LIX1, NAPSA, LNPEP, FPR1, HAS2, HOOK2, HRNR, HLA-DMA, HRG, GLMP, MAP3K7, FGFR3, FTL, LAMTOR5, IL2RA, MVB12A, HPS6, IFT88, MANBA, EPG5, LAMTOR2, MFN2, LRRC8A, FTH1, HLA-DOB, EQTN, MVB12B, EPN1, HGSNAT, HFE, HIF1A, HGS, NRBP2, GDAP2, HLA-DRB4, MRGPRX2, GUSB, NSF, GNB2, MFSD12, GGA3, IKBKG, HLA-C, HOOK3, NAAA, HMOX1, LZTS1, GPC3, HLA-DOA, HTR1B, IL4, GAA, NPC2, MTMR8, EZR, NUMB, MTMR3, LIPA, LRBA, MAP1LC3C, HSPA8, LEPROT, TSLIG3A, NAGPA, MDM2, HPCA, OGT, ITGB2, GZMB, LMBRD1, HSPA2, LAT2, MGRN1, GBA1, NPRL2, HOOK1, FUCA1, LAPTM4A, LAMTOR4, EPN3, LRRC8E, HLA-B, LUM, GLB1L3, HDAC6, GPC1, OCIAD2, FHIP1B, HLA-DRB3, MIOS, GRK4, NPC1, IL1B, MAP1LC3B, GPR137C, MTOR, HYAL1, HMGXB4, NOD2, NCAN, GSG1L, KPTN, EPN2, HLA-DPB1, LRRK2, LRP2, LYZ, LAT, FGFR4, HSP90AA1, ITGB1, HLA-DPA1, NAPRT, GRK7, GZMH, HLA-DQA2, GNPTAB, ERBB3, HLA-DRB1, GIT2, MARCHF8, LAMP2, GNS, HLA-A, OMD, LAPTM5, MTM1, GLB1L2, ITGB3, GIMAP5, IQSEC3, NKG7, HLA-F, OCA2, GH1, ITM2C, HEBP2, NEU1, LAMP5, GFAP, MBTPS1, IRAG2, NECAB2, GPC4, FNIP1, NTF3, MAGT1, KERA, MGST1, MYO5A, NCF2, NTRK1, EXOC7, LYST, MYL11, MARCHF2, GALC, FEZ1, HPSE, HRAS, NSG1, IL2RG, ERN1, GPC2, GLB1, HTR2B, NSFL1C, NSG2, MAGI2, KCNQ1, HYAL2, FABP5, LDLRAP1, HSPA1L, GRK6, KLC2, FFAR4, ERBB4, NEDD4L, GRK3, GLIPR1, KCNE1, NOD1, IMPDH1, GYG1, NCSTN, HUWE1, OPHN1, LPCAT1, ILRUN, NAPG, GDI2, NCF4, HSPA1B, MAP6

Column: 12935_2023_3149_MOESM1_ESM.xlsx-Table_S7-Unnamed_2
Caption: 535 LUAD tumorous tissues. External validation datasets were obtained from GEO database (https://www.ncbi.nlm.nih.gov/geo/), including GSE5008**1**  Additional file 1: Supplemental tables
Genes (399): PLEKHF2, QSOX1, TMEM50A, PRSS57, RNF183, RRAGC, SIDT1, SMAP1, PARD6A, RASGRP1, PSEN2, SIAE, RAP1B, SNX32, SLC2A6, TIGAR, SNX7, PHB2, STX8, PCSK9, PLA2G10, RALA, PARD3, SLC25A4, SCFD1, SPACA7, SCARB2, SCOC, SLC17A2, S100A7, TM4SF5, STARD3, RETREG3, STAMBP, PLD3, SMCR8, RAB3D, SLC17A4, SPTLC1, SERPINB3, RNF5, PSD2, RUBCNL, SNX4, P2RX7, SNX18, SLC49A4, PIP5K1B, PPP3R2, TEKT3, SIRT1, SLC45A2, SMURF1, TMEM192, PSD3, SGSH, RRAGD, RAB35, PRSS16, RAB33B, PLAC8, PRDX6, TBC1D14, SERPINB1, RAB9B, PI4KB, PCSK4, PLEKHM2, PLA2G3, PCDHGA3, PIK3R4, RAB3A, PGAP6, TAB2, RSPO1, SUPT5H, RND2, SH3GL3, PIP4P2, SLC39A8, PSMD1, RAB5A, PIK3CD, PI4K2A, RNASE6, SLC30A3, PLAAT1, SNF8, SNX30, SERPINA5, RET, RAB31, PPP3R1, TMEM39A, SPG11, RRAGB, PJVK, TFRC, SLC66A1, SEH1L, PSD4, RAB5C, TMEM41B, SLC30A2, RTN4, STX12, SLC36A1, SEC22B, POLDIP2, RRAGA, RAB23, PRKAA2, PLEKHM1, RAB37, SMPD1, RAB38, RAB20, PTPN23, PRKACA, SNX1, TLR9, SORT1, SLC17A5, SYK, SLC35F6, SPACA3, RAB7A, SMCP, TLR7, S100A13, TAFAZZIN, PIP5K1C, SLC25A5, RAB11FIP2, TMEM225, PRKCZ, RIN3, SPNS1, PRELP, PSAPL1, SULT1C2, PRF1, RAB7B, RAMP1, SHKBP1, PAFAH1B2, RAB12, RNF13, SDC1, SNAP23, TEX264, RAB22A, SERPINA3, PA2G4, RAB4A, SESN2, SERPINB13, SLC15A4, SH3KBP1, RALB, RETREG2, RUFY1, STAM2, RAB11FIP4, SNAPIN, TMEM59, PIKFYVE, STARD3NL, PGAM5, SLC48A1, SURF4, STING1, PIP4K2C, SESN1, SMAP2, RPS6KC1, PSD, SLCO4C1, TBC1D12, PLAA, PLA2G5, PLA2G15, RDH14, ROCK2, SRGN, PHF23, PLCG2, SYNGR1, SPATA33, SCYL2, SPAG9, OSTM1, RAB14, PLBD1, TFEB, SPHK2, TEX101, PLA1A, SESN3, SLC3A2, RETN, RAB2A, RAB9A, RMC1, PLK3, SELE, SH3GLB2, RB1CC1, SYT11, TBK1, RAB34, PRKCD, TGFBRAP1, PON2, RNASE2, RHOB, PICK1, RAB11FIP5, PACS2, PIK3CG, SLC7A14, TMEM165, SNX27, RIMOC1, SLC38A7, RIPK2, SH3BP4, SLC11A2, PADI2, PLBD2, PLA2G4E, RAMP3, PRKN, RAB11B, PICALM, TMEM106B, RNF128, SLC38A9, PIK3C3, STOM, RAB19, PIK3C2B, STK11IP, TBC1D25, RNASET2, SRPX, SRC, PLD2, SNX16, SOD1, PIP5K1A, SYNPO2, SNAP25, SLC44A2, SZT2, PCYOX1, RBSN, TIAL1, SCARB1, RABEP1, RNASE3, PRSS2, PITHD1, STXBP2, RNF213, TBC1D5, RAB1B, PRKCI, TM9SF1, RHEB, SFRP4, RAB44, SNX14, SLC46A3, PLEKHF1, PRTN3, PYGB, SLC11A1, SLC15A3, RAB43, PSEN1, RAB5B, SNCA, TMEM150C, PTGES2, RETREG1, SPTLC2, TLR8, SPACA6, TINAG, RAMP2, PIP4P1, SDCBP, TCIRG1, SIDT2, SH3GLB1, SNRNP70, RABGEF1, PARD6G, CDC50A, RAB11A, SNAP29, PPT1, PYCARD, PAX2, RUBCN, RNF157, TMBIM1, PRCP, PTGDR, SCN11A, PDGFRB, SPAAR, PPT2, SLC17A3, PDGFRA, SLC26A11, SH3GL1, SCRIB, SLC7A5, SAG, STX7, SNX6, SDC3, SPPL2A, RAB39A, PTGDS, SH3GL2, SUMF1, VMA12, SLC12A4, RILP, STBD1, RAB1A, TMEM190, RAB11FIP3, SMG1, SDC4, SLC30A4, SNX2, STX17, ORM2, SPPL2B, STX3, RUFY4, PSAP, PIK3CA, RAB3GAP1, P2RX4, SYTL4, TASL, RNF31, SLC2A8, SEC13, SPPL2C, SFTPB, PLD1, TECPR1, RAB11FIP1, TCN2, RNF167, RNASEK, TINAGL1, SMURF2, PARD6B, STS, PLAAT3, PDCD6IP, RAB3GAP2, STUB1, TM6SF1, TMEM179B, SPACA1, SLC29A3, TLR3, SNX5, SORL1, RAB6A, SLC17A1, TMEM50B, RNF41, RPTOR, RNF152, RAB27A, OPTN, PDE1C, TMEM175, RNF19B, SFTPD, SDC2, SQSTM1, SLC39A14, SYT7, PIP4K2B, STAM, TMEM25, PIP4K2A, PIGR, PINK1

Column: 12935_2023_3149_MOESM1_ESM.xlsx-Table_S7-Unnamed_3
Caption: 535 LUAD tumorous tissues. External validation datasets were obtained from GEO database (https://www.ncbi.nlm.nih.gov/geo/), including GSE5008**1**  Additional file 1: Supplemental tables
Genes (139): VAMP4, WDR11, WDR81, VTA1, VPS33A, WDFY3, UEVLD, UBQLN1, VPS18, UBAP1, WIPI1, VASN, TRIM23, TNP2, TSG101, TREX1, VCAN, TSPAN1, UBXN6, UNC93B1, VPS39, UBQLN2, WWP1, TNFAIP3, TRAK1, TMEM79, USP6, TTR, UCHL1, VPS41, ZFYVE16, ZPBP, TRIP11, TXNDC5, WAC, ULK1, VMP1, TMEM63A, WDR48, VAPA, UBXN2A, VPS13B, TYR, ULK3, TUBB4B, UVRAG, WIPI2, VPS53, UFC1, TRIM13, TRPM2, TMEM9, UBQLN4, VAMP7, TRIP10, TSC2, UBA5, VPS33B, ZFYVE1, VPS28, TRAF6, WDR24, VPS37C, USP36, USP8, TRIM17, VCP, TOM1L1, VPS54, WDR59, TOM1, TP53INP1, ULK2, YOD1, WNT3A, TRAPPC1, TPCN1, UBXN2B, VTI1B, VPS16, TMEM95, VPS37A, VPS13C, VPS37B, WDR45B, TSC1, UBA1, VPS26A, TRIM29, UNC13D, VTI1A, ZNRF2, VPS13D, TMEM9B, WDR41, ZFYVE26, ZNRF1, TRAF3IP3, VPS45, VPS11, TP53INP2, VMA21, TOMM7, TMEM74, TRAPPC8, USE1, UBA52, VDAC1, VPS4B, WDR45, TP53, USP4, UFL1, TSPAN8, VIPAS39, TPP1, VEGFA, TMEM97, VAMP8, WDR54, VPS37D, VPS25, TUBB, VPS36, TOLLIP, TPCN2, VPS13A, VPS26B, ZKSCAN3, VAMP2, VPS35, VNN1, VAT1, USP5, VPS4A, USP30, UFM1, WASHC5, VLDLR

Column: 12935_2023_3149_MOESM1_ESM.xlsx-Table_S9-Unnamed_1
Caption: 535 LUAD tumorous tissues. External validation datasets were obtained from GEO database (https://www.ncbi.nlm.nih.gov/geo/), including GSE5008**1**  Additional file 1: Supplemental tables
Genes (23): AKT3, ABCD1, ASGR2, IL17A, CBX6, CD22, ABAT, AIM2, CD70, ASB2, CREB5, ADRM1, CCR2, ACP5, CYP27A1, AIF1, BTN2A2, ADAMTS3, ADAM28, B3GAT1, GIPR, ACADM, CCL3L1

Column: 12935_2023_3149_MOESM1_ESM.xlsx-Table_S9-Unnamed_2
Caption: 535 LUAD tumorous tissues. External validation datasets were obtained from GEO database (https://www.ncbi.nlm.nih.gov/geo/), including GSE5008**1**  Additional file 1: Supplemental tables
Genes (22): CDA, DAB2, AHCYL1, AHSA1, AXL, C1QC, CD180, CSRP2, SMCO4, CD14, BIRC3, CDK5R1, CD72, TBX21, CCL1, CFP, CYBB, CPA3, CD101, IL17RA, DDX55, AQP9

Column: 12935_2023_3149_MOESM1_ESM.xlsx-Table_S9-Unnamed_3
Caption: 535 LUAD tumorous tissues. External validation datasets were obtained from GEO database (https://www.ncbi.nlm.nih.gov/geo/), including GSE5008**1**  Additional file 1: Supplemental tables
Genes (23): C2CD4A, CHST15, PDCD1, ADAM8, BRIP1, IRAG2, CD79B, ASGR1, BST2, BTN3A2, CMA1, ALDH1A2, NIBAN3, DDX17, CCL14, CD109, CLEC5A, C5orf15, CD2, DYRK2, C1GALT1C1, DAPK1, CAPG

Column: 12935_2023_3149_MOESM1_ESM.xlsx-Table_S9-Unnamed_4
Caption: 535 LUAD tumorous tissues. External validation datasets were obtained from GEO database (https://www.ncbi.nlm.nih.gov/geo/), including GSE5008**1**  Additional file 1: Supplemental tables
Genes (23): ALDH3A2, AHCYL2, CDHR1, C2CD4B, CNPY3, CCL20, FCRL1, CD86, CDH2, CCL3L3, HIGD1A, DLC1, FOXP3, FOSB, C1orf54, CCT6B, CCL23, CTSG, RPL37A, BCL6, CD1D, S100A12, BLK

Column: 12935_2023_3149_MOESM1_ESM.xlsx-Table_S9-Unnamed_5
Caption: 535 LUAD tumorous tissues. External validation datasets were obtained from GEO database (https://www.ncbi.nlm.nih.gov/geo/), including GSE5008**1**  Additional file 1: Supplemental tables
Genes (23): CRTAM, FCRL3, ITGA4, CNPY4, CD200, DCAF12, ARHGAP15, CCL26, IDH3A, CD37, DNAJC12, ALDH9A1, APOBEC3A, CA2, CARD8, CD207, RRP12, NOTCH3, ALCAM, UPK3A, CXCR4, CD19, CCL4

Column: 12935_2023_3149_MOESM1_ESM.xlsx-Table_S9-Unnamed_6
Caption: 535 LUAD tumorous tissues. External validation datasets were obtained from GEO database (https://www.ncbi.nlm.nih.gov/geo/), including GSE5008**1**  Additional file 1: Supplemental tables
Genes (23): IL3RA, B3GALNT1, CD300LB, CPM, ALOX15, FCGR2A, CD3D, DUSP6, MS4A1, CD83, CASP5, CCL5, CSF2RA, DYNLL1, FCRL5, CREB1, GPR183, CCL18, DRC2, ACTG1, AKR7A3, CD302, L1CAM

Column: 12935_2023_3149_MOESM1_ESM.xlsx-Table_S9-Unnamed_7
Caption: 535 LUAD tumorous tissues. External validation datasets were obtained from GEO database (https://www.ncbi.nlm.nih.gov/geo/), including GSE5008**1**  Additional file 1: Supplemental tables
Genes (23): CCNB1, MAGED1, ATP5F1B, CRTC2, FCGR2B, GPR137B, GPRC5C, MMP25, BBS12, CNR1, FCRLA, CD84, TNFRSF17, ANXA5, FCN1, LIPA, CD209, AMT, NR4A3, CEACAM3, CTSZ, GNAI1, CD3E

Column: 12935_2023_3149_MOESM1_ESM.xlsx-Table_S9-Unnamed_8
Caption: 535 LUAD tumorous tissues. External validation datasets were obtained from GEO database (https://www.ncbi.nlm.nih.gov/geo/), including GSE5008**1**  Additional file 1: Supplemental tables
Genes (21): ATP5MG, CD3G, CNR2, HAL, LAMP3, FGF2, GRIN1, FCGR3A, CCR7, CD33, NUCB2, ATP6V1B2, ST3GAL6, LRP1, HDAC9, ARL1, CXCL1, CRTC3, BST1, FTL, IL17C

Column: 12935_2023_3149_MOESM1_ESM.xlsx-Table_S9-Unnamed_9
Caption: 535 LUAD tumorous tissues. External validation datasets were obtained from GEO database (https://www.ncbi.nlm.nih.gov/geo/), including GSE5008**1**  Additional file 1: Supplemental tables
Genes (23): DEPDC5, GNG7, ATIC, CD151, CYTH1, EIF1, CD69, GPR18, CFL1, ATP6V1A, CD36, HDGFL2, FERMT3, DUSP2, LRRC42, HSPA6, CSF2, IL17F, HLA-DQA1, OFD1, HLA-E, NRP2, INKA2
